Paper: PMC10785493
Gene lists read by software from the paper's tables and supplementary files (Rummagene). Names were converted to human gene symbols, whatever the organism studied; row order is not kept.

Column: 12935_2023_3190_MOESM1_ESM.docx-0-Gene
Caption: Supplementary Material 1
Genes (10): TWIST1, OCLN, ITGB1, NANOG, VIM, POU5F1, CD24, SNAI1, COL1A2, MMP2
